Paper: PMC4905481
Source: Rummagene, which extracts columns of genes from supplementary tables. Genes are given as human symbols even where the study used another organism, and not in the table's order.

Column: oncotarget-07-11397-s003.xlsx-Pinin_KD-Unnamed_2
Caption: alternative transcription start site (TSS) selection, the RNA data was analyzed at transcript level. **Supplementary Table S2**
Genes (766): ABCC1, ABCC3, ABHD11, ABL2, ACOT4, ADAM10, ADAMTS1, ADAMTS14, ADAMTS15, ADCY1, ADD2, ADGRE1, ADIRF, AFAP1L2, AGRN, AHCTF1, AHNAK, AKAP11, AKR1C3, ALDH1A3, ALDH3A2, ALDOA, AMER1, ANKRD1, ANKRD26, ANKRD52, ANPEP, ANTXR1, AP2M1, APCDD1L, APOBEC3B, AREG, ARF4, ARFGEF3, ARHGEF16, ARID1A, ARID1B, ARL14EPL, ARPC5, ARPC5L, ARRDC2, ARRDC3, ARRDC4, ARSB, ARTN, ASB2, ASCC3, ASF1B, ASIC1, ASXL2, ATF3, ATF7, ATG2B, ATN1, ATP23, ATP5F1E, ATP8B2, ATRN, B3GNT7, B4GALNT4, BAG3, BAMBI, BCAS1, BCAS2, BCKDHA, BCL9, BEX2, BICDL1, BIK, BIRC3, BLOC1S2, BLTP3A, BMP2, BOLA3, BRAT1, BRD1, BTG1, C14orf132, C19orf38, C1RL, C3, CA12, CA9, CACNG4, CACNG8, CALB1, CALHM3, CALR, CAPN1, CARD6, CARMIL1, CASC3, CASKIN2, CASP3, CAT, CBL, CCDC85B, CCL2, CCL26, CCN1, CCN2, CD109, CD180, CD83, CD99, CDC42BPB, CDH2, CDK1, CDK2AP2, CDKN1A, CDKN1B, CDKN1C, CDON, CDS2, CEBPA, CEBPD, CELSR1, CELSR2, CEP350, CFAP298, CFB, CHCHD1, CHD3, CHORDC1, CHST2, CILP2, CITED4, CKS2, CLDN4, CLSPN, CLSTN1, CMAS, COL5A1, COL9A2, COMMD8, COPS9, COQ10B, COX5A, COX7B, CPD, CPE, CPSF6, CRYAB, CSK, CSRP2, CTBP1, CTDSP2, CTSD, CTSV, CXCL1, CXCL2, CXCL8, CXCR4, CYCS, CYP4F11, CYRIA, DAG1, DAXX, DCAF12, DDIT4, DDX41, DGCR2, DHRS13, DHX15, DHX37, DHX38, DHX9, DLG5, DLL1, DLX3, DNAJB1, DNAJC13, DOCK5, DPY19L1, DPYD, DPYSL3, DROSHA, DSC2, DSG2, DSP, DSTN, DUSP1, DUSP5, DYNC1H1, EDIL3, EEA1, EED, EFNB1, EFNB3, EGFR, EIF1AX, EIF3A, EIF4B, ELK3, ELOVL2, ELOVL4, EMP3, EN2, ENAH, ENHO, EP300, EP400, EPB41L1, EPCAM, EPDR1, EPS15, ERMP1, ESD, ESPL1, EVC, EXOSC10, F2R, F2RL1, FAM20C, FAM43A, FASN, FBLL1, FBLN2, FGF2, FGFBP1, FGFR1OP2, FGFRL1, FITM2, FKBP9, FLOT2, FMNL2, FNDC4, FOS, FOXE1, FRAS1, FRK, FRRS1, FURIN, FZD1, FZD8, GADD45A, GADD45B, GAREM2, GARRE1, GATA5, GATAD2B, GBP2, GCKR, GCLC, GCN1, GEMIN5, GGH, GHITM, GJA1, GLIPR2, GLRX2, GLUL, GMFB, GNB4, GORASP2, GPAM, GPR108, GPR160, GPR3, GPRC5C, GRHL1, GSTO1, GSTO2, GTF2H5, GTF3C1, GYG1, GYS1, H1-0, H2AZ1, H6PD, HAPLN3, HBEGF, HBQ1, HCFC1, HECTD4, HERC1, HERC2, HERPUD1, HES1, HES4, HGSNAT, HIGD1A, HIPK1, HMG20A, HMOX1, HPRT1, HR, HSP90AA1, HSPA1A, HSPA1B, HSPA5, HSPA6, HSPB1, HSPB8, HSPG2, HTATIP2, HTR1D, HTRA1, HTT, IDH1, IER5, IER5L, IFITM2, IFT70A, IGF2R, IGFBP3, IL1B, IL22RA1, IMPA1, INCENP, INHBA, INSIG1, INTS1, IQSEC1, IRS1, ISG15, ITGB8, ITPR3, JMY, JPT1, JUN, JUP, KANTR, KCTD12, KCTD3, KDM3B, KDM5C, KDM6B, KIF21A, KIF3C, KITLG, KLF13, KLF16, KLF2, KLF5, KLF6, KLHL11, KLHL2, KMT2D, KRT7, L1CAM, LAGE3, LAMA5, LAMC1, LAMTOR5, LDAF1, LDOC1, LHFPL6, LIMK1, LONRF2, LPAR1, LPAR2, LRRC3, LRRC38, LRRC4B, LSM4, LSS, LTBP2, LZTR1, MAGEA1, MAGEA6, MAGEC2, MAML1, MANF, MATN3, MAVS, MB21D2, MBTPS1, MCM10, MCM3AP, MCTS1, MDC1, MDK, MDN1, MECP2, MED12, MED13, MED13L, MED22, MED4, MEGF6, MEX3C, MFSD6, MGAT3, MGAT4B, MINDY3, MINK1, MMP1, MMP7, MN1, MND1, MNT, MOCOS, MOK, MORC2, MPHOSPH6, MPRIP, MRC2, MRNIP, MRPL15, MRPL18, MSN, MSX1, MT2A, MTURN, MTX2, MXRA5, MYCBP2, MYL12A, MYO18A, MZT1, N4BP1, NAA35, NATD1, NCOA6, NDRG1, NDST1, NDUFA1, NECTIN4, NEK6, NES, NEURL3, NF1, NFIL3, NFKBID, NHLRC2, NID2, NKAIN4, NKX2-8, NME4, NMI, NMU, NOAZFP, NOS1, NOTCH2, NOVA2, NPTX2, NPTXR, NR2F2, NR4A1, NRBF2, NRBP2, NREP, NRIP3, NUDT15, NUMBL, NUP210, NUP37, NXT2, OASL, OBSCN, ODC1, ONECUT2, OPTN, OR10H1, OSTC, OXCT1, PAQR8, PARP4, PBDC1, PCLO, PCNA, PDGFB, PDIA4, PDIA6, PDP1, PEAK1, PEAR1, PEG10, PES1, PFKL, PHF12, PHF2, PHF3, PHGDH, PHYH, PIEZO1, PIGT, PIH1D1, PIKFYVE, PIP4K2B, PLAU, PLAUR, PLBD2, PLCD3, PLEKHA4, PLGRKT, PLIN2, PLOD1, PLXDC2, PMAIP1, PODXL, POLDIP3, POLR1A, POLR2H, POLR3E, POMP, PPA1, PPIF, PPP1R10, PPP1R14C, PPP1R15A, PRDM9, PRDX3, PRDX4, PRKCI, PRKDC, PRMT2IP, PROCR, PROS1, PROSER2, PRPF8, PRPS1, PRPS2, PRR14L, PRRG4, PRSS12, PRSS33, PSMA5, PTGDS, PTTG1IP, PURB, PXDN, QSER1, RAB18, RACK1, RAD51AP1, RAET1L, RAI1, RASD2, RBM15B, RBM33, RBP7, RBX1, REL, RELA, RGP1, RGS2, RHEX, RIN2, RIPK2, RNF144A, RNF223, RORC, RPIA, RPL11, RPL17-C18orf32, RPL22L1, RPL32, RPL36, RPL39, RPL7A, RPP25, RPRD2, RPS11, RPS16, RPS25, RTL6, RTN4, RTN4RL2, S100A10, S100A2, SALL1, SARAF, SAT1, SCARA3, SCD, SDC3, SDF2L1, SEC61B, SECISBP2L, SELENOK, SELENOW, SEMA7A, SERINC2, SERINC5, SERPINE1, SERTAD1, SESTD1, SETBP1, SETD1A, SETD1B, SETD7, SF3B1, SF3B6, SFN, SFR1, SFRP1, SGPP2, SH2D3A, SH3BP2, SH3PXD2B, SHC2, SHTN1, SIRPA, SIVA1, SKI, SKIC3, SLC17A7, SLC23A2, SLC24A3, SLC25A4, SLC25A5, SLC39A10, SLC5A3, SLC7A11, SLC9A1, SLITRK5, SLPI, SMARCC2, SMC1A, SMCO2, SMCR8, SMG1, SMG5, SMG7, SMIM15, SNAI1, SNAI2, SNRNP200, SORT1, SOX12, SOX17, SP1, SP5, SPANXB1, SPINT1, SPP1, SPSB1, SPTBN1, SQLE, SRC, SRD5A1, SREBF2, SRRM1, SRRM3, SSTR5, ST14, STARD3, STC1, STK35, STOM, STON2, STX17, SUGT1, SUPT16H, SUSD2, SYNE2, SYTL4, TAB2, TACSTD2, TAF13, TAGLN, TAOK1, TAX1BP3, TBC1D13, TBCD, TCEAL9, TENT4B, TENT5B, TEP1, TET3, TFRC, TIE1, TINAGL1, TLN1, TLX2, TMEM126B, TMEM131, TMEM14A, TMEM160, TMEM47, TMEM70, TMSB4X, TMX4, TNF, TNFAIP3, TNFRSF12A, TNFRSF1A, TNFRSF21, TNFSF14, TNKS, TNRC18, TNRC6B, TNS3, TNS4, TOB2, TPRKB, TPT1, TRAM2, TRIB1, TRIB2, TRIM25, TRIM29, TRIM33, TRMT10C, TRPM2, TSKU, TSPYL2, TSPYL4, TTLL12, TUB, TUBA4A, TUBB2A, TUT1, TXNIP, UBE2A, UBE2D1, UBL5, UBN2, UBXN10, UGT1A6, ULBP3, ULK1, UPF1, UPP1, USP24, UTP20, UTRN, UXS1, VAMP8, VAV3, VBP1, VCAN, VEGFB, VEZF1, VPS26A, VPS39, WASF2, WDFY3, WNK1, WNT3A, XXYLT1, YEATS2, YIPF6, ZBTB18, ZBTB4, ZC3H7B, ZCCHC14, ZCCHC17, ZDBF2, ZFAND2A, ZFP3, ZFYVE26, ZKSCAN8, ZMYM3, ZNF165, ZNF22, ZNF280A, ZNF292, ZNF33B, ZNF358, ZNF367, ZNF395, ZNF471, ZNF503, ZNF572, ZNF609, ZNF629, ZNF639, ZNF69, ZNF703, ZNF704, ZNF724, ZNF780B, ZP3

Column: oncotarget-07-11397-s003.xlsx-CtBP1_KD-Unnamed_2
Caption: alternative transcription start site (TSS) selection, the RNA data was analyzed at transcript level. **Supplementary Table S2**
Genes (165): ADAMTS15, ADAMTS2, ADGRE1, AFAP1L2, ALDH3A1, ALG3, ANKRD1, AP2M1, AP3D1, APCDD1L, AREG, ARF1, ARFRP1, ARRDC4, ASB2, ATF3, B3GNT7, BAG3, BAMBI, BIRC3, BMP4, C14orf132, C6orf132, CACNG4, CALHM3, CALR, CAPNS1, CCL26, CD180, CEP95, CERS4, CHMP4A, CITED4, COL4A2, COL5A1, CRYZL1, CTNNA1, CTSB, DCHS1, DDX39B, DEDD2, DMBT1, DNAJB1, DUSP5, EDN1, EEF1D, EFNB2, EIF4G2, ELOVL2, EMP3, EN2, ENHO, EPDR1, EPHA7, F2R, FAU, FGFBP1, FGFR4, FGFRL1, FLT3LG, GATA5, GJA1, GPAM, H1-0, HACD4, HBEGF, HCN2, HMOX1, HOOK2, HSD11B1L, HSPA1A, HSPA1B, HSPA6, IL1R2, IL22RA1, INHBA, JMJD8, KLF6, LDHA, LDOC1, LIMK1, LPAR1, LRRC38, LRRC4B, LRRN4, MAGEA6, MAGEC2, MANF, MB21D2, MGAT4B, MMP7, MRGPRF, MRNIP, MSX1, MXRA5, NAA10, NCALD, NCOA7, NECTIN4, NES, NKX2-8, NONO, NOS1, NPEPPS, NR4A1, NREP, NRIP3, ODAD3, OXCT1, P4HB, PAQR8, PCDH20, PDGFB, PHETA2, PHGDH, PHYH, PITRM1, PLAU, POLR2B, PRR15, PRRG4, PRSS33, PSAT1, PSMD2, PTGDS, QPCT, RACK1, RBP7, RGS2, RNF223, RPP25, SDF2L1, SERPINE2, SFN, SFRP1, SLPI, SNAI1, SPANXB1, SPINT1, SRRM2, SRRM3, ST14, STON2, STUB1, SUSD2, SYT12, TACSTD2, TAF3, TENT5B, TMSB4X, TOP2A, TPBGL, TSPYL5, TUBA1B, TUBA4A, TUBB4A, TUT1, UBR4, UGT1A6, VAV3, WNT3A, ZFAND2A, ZNF165, ZNF280A, ZNF836

Column: oncotarget-07-11397-s003.xlsx-CtBP2_KD-Unnamed_2
Caption: alternative transcription start site (TSS) selection, the RNA data was analyzed at transcript level. **Supplementary Table S2**
Genes (196): AARS1, ACSL4, ADAM12, ADAMTS1, ADAMTS2, ADAMTS5, ADAMTSL4, ADIRF, AFAP1L2, ALDH3A1, ANP32E, AP2M1, APLP2, AREG, ARL5B, AVPI1, B3GNT7, BIRC3, BLVRB, BTG2, BUD31, C14orf132, C1GALT1C1, CA2, CA9, CALHM3, CEBPB, CGNL1, CHAC1, CHORDC1, COMMD8, COQ6, CRYZL1, CTHRC1, CTSB, CXCL1, CXCL2, CXCL8, CYCS, CYP2F1, DCAKD, DDX5, DHPS, DHRS3, DPP4, EIF1, EIF1AX, EIF4G2, ELOVL2, EPHA7, F2R, FAM199X, FBXO30, FGFRL1, FLT3LG, FOS, FRRS1, GDF15, GNB1, GNG11, GPAM, GRN, GSTP1, HMOX1, HOOK2, HPRT1, HSD11B1L, HSPA1A, HSPA1B, HYCC1, IFITM2, IGFBP3, INHBA, ITGA3, ITGB4, JDP2, JMJD8, KCNG1, KITLG, KLF6, KRT14, KRT6A, KRT8, LDHA, LDOC1, LRRN4, MAGT1, MAN1A1, MATN3, MB21D2, METRNL, MFSD12, MGAT4B, MMP1, MMP7, MNT, MPDU1, MSH6, MTSS2, MXRA5, MYL6, MZT1, NCOR2, NES, NFIL3, NKX2-8, NOVA2, NPTXR, NRIP3, NUPR1, NXT2, OGG1, OXCT1, PABPC1, PAX8, PCNA, PDP1, PEMT, PHETA2, PHGDH, PIH1D1, PIK3AP1, PMAIP1, POLR2B, PRIM1, PRRG4, PSMD2, PTGES, RAB3IL1, RACK1, RAPGEF3, RBP7, RHOT2, RPL17-C18orf32, RPL19, RPL37, RPL8, RPS11, RPS16, RTN4RL2, RUNX3, S100A2, S100A6, SBK1, SCAMP2, SERPINB8, SESN2, SET, SFN, SFR1, SHC2, SLC25A22, SLC25A39, SLC39A1, SLPI, SMIM15, SMIM30, SOX8, SPANXB1, SPANXC, SPARC, SPCS2, SPCS3, SPOCK1, SRRM2, SSTR1, ST14, SUSD2, SYT12, TACSTD2, TAF9B, TCIM, TFPI, TFPI2, THBS1, TMEM14A, TMPRSS15, TMSB4X, TNF, TNFAIP3, TNS2, TPP1, TPRKB, TRIB3, TRIM33, TSPAN13, TSPYL5, TTK, TUBB2A, TUT1, TWSG1, UQCC6, VEGFB, VGLL3, WLS, ZP3

Column: oncotarget-07-11397-s002.xlsx-Pinin_KD-Unnamed_1
Caption: expressed genes between control cells and the three knockdown groups, which are presented in **Supplementary Table S1**
Genes (928): ABCA3, ABCB6, ABCC1, ABCG1, ABHD2, ABR, ACACA, ACACB, ACOT4, ACSL5, ACVR1B, ADA2, ADAM10, ADAMTS14, ADAMTS15, ADAMTS2, ADAMTS9, ADAR, ADD2, ADD3, ADGRE1, ADGRF1, ADGRG1, ADIRF, AFAP1L2, AFF3, AFF4, AGO1, AHR, AKAP11, AKR1B10, AKR1C1, AKR1C2, AKR1C3, AKT2, AKT3, ALDH3A1, ALDH3A2, AMOTL1, ANK1, ANKRD1, ANKRD50, ANKRD52, ANO9, ANTXR1, ANXA8L1, APCDD1L, APOBEC3A, APOBEC3B, APOBEC3F, APOBEC3G, APOL2, APOL3, AREG, ARFGEF3, ARHGAP32, ARHGAP35, ARHGEF12, ARID1B, ARID5B, ARNT, ARPC5L, ARRDC3, ARRDC4, ARSB, ARSG, ARTN, ASB2, ASF1B, ASH1L, ASIC1, ASXL2, ATF1, ATF2, ATF3, ATF7IP, ATG2B, ATG9A, ATG9B, ATP11A, ATP1B3, ATP2B1, ATP9A, ATRN, ATXN7, B4GALT6, BAALC, BAG3, BAMBI, BCAS1, BCAT1, BCHE, BCL9, BCL9L, BEX4, BICDL1, BIRC3, BLNK, BLTP3A, BMP2, BMPR1B, BOC, BOLA3, BRWD3, BTAF1, BTNL9, C11orf58, C14orf132, C19orf38, C1R, C1RL, C2orf72, C5orf15, C6orf132, CA12, CA9, CACNA2D1, CACNG4, CALCOCO1, CALHM2, CALHM3, CAMK4, CAMSAP1, CARD6, CAT, CBLL1, CCDC13, CCDC200, CCDC81, CCDC85B, CCL26, CCN1, CCN2, CCNQ, CCRL2, CD109, CD180, CD33, CD83, CD9, CDC27, CDC42BPB, CDH2, CDH6, CDK1, CDK12, CDK6, CDKN1A, CDKN1C, CDKN2AIP, CDON, CDS2, CEBPD, CENPW, CEP170, CFAP91, CFI, CHCHD1, CHD5, CHN1, CHRM3, CHST2, CILP2, CITED2, CITED4, CKS2, CLDN4, CLINT1, CLMP, CLSPN, CLUH, CNTNAP3, COBLL1, COL5A1, COL9A2, COMMD8, COPZ2, CORO1A, COX6B2, CP, CPD, CPE, CPEB4, CPT1C, CRAMP1, CREBBP, CRISPLD1, CRYAB, CSNK1G3, CSRNP1, CTBP1, CTDSP1, CTDSP2, CTH, CTSD, CTSV, CXCL2, CXCL8, CXCR4, CYP1B1, CYP26B1, CYP4F11, CYRIA, DAG1, DAPK1, DCLK1, DDI2, DDIT4, DDX3X, DELE1, DHRS13, DIDO1, DLX3, DMD, DNAJB1, DOCK5, DPF1, DPP4, DPY19L1, DPYSL2, DPYSL3, DSC2, DSC3, DSP, DTX4, DUSP1, DUSP5, DYRK1A, ECE1, EDIL3, EEA1, EFEMP1, EGFR, EIF4B, ELAC1, ELAPOR2, ELFN2, ELK4, ELOVL2, EML1, EML2, EMP3, EN2, ENOPH1, EP300, EPCAM, EPDR1, EPHX2, EPN2, EPS8, ERLIN2, ESRP1, ETV1, EVC, F2R, FABP3, FAM131B, FAM13A, FAM25A, FBXO16, FCGR2A, FCGR2B, FCGR2C, FECH, FGFBP1, FGFRL1, FHAD1, FITM2, FKBP9, FLOT2, FNBP4, FOLR3, FRAS1, FRK, FRMD3, FSTL5, FUBP1, FURIN, FYB1, FZD1, FZD8, GABRA3, GABRP, GADD45A, GADD45B, GARIN5B, GAS2L3, GATA3, GATA5, GATAD2B, GATM, GBP5, GCKR, GCLC, GCNT1, GGH, GHITM, GJA1, GLI2, GLI3, GLIPR2, GLMP, GNAO1, GOLIM4, GORASP2, GPAM, GPR141, GPRIN3, GRB10, GSTO1, GTPBP6, GYS1, H1-0, H2AZ1, H6PD, HBE1, HBEGF, HBG1, HBG2, HBQ1, HBS1L, HDAC4, HELZ, HES1, HES4, HFE, HGSNAT, HHATL, HIGD1A, HIPK1, HIPK2, HIPK3, HIVEP2, HK2, HMGCS1, HNF1B, HOXA3, HOXA4, HOXA5, HOXA6, HP1BP3, HPCAL4, HSPA1A, HSPA1B, HSPA5, HSPA6, HSPB1, HSPB8, HSPH1, HTT, HYI, IER5, IFITM10, IFT70A, IGF1R, IGF2R, IGFBP3, IGFN1, IKZF4, IL11, IL1B, IL23A, IL32, IL33, IL6ST, INAVA, INCENP, INHBA, INO80, INSIG1, INTS2, IPO8, IQCJ, IQCJ-SCHIP1, IRAK1, ISG15, ITGA6, ITGAV, ITGB1, ITGB8, ITPRIP, JHY, JMY, JUP, KANTR, KCNK1, KDM5B, KDM5C, KHDC4, KIAA1217, KIAA1549, KIAA1549L, KIF13B, KIF21A, KLF5, KLF6, KLF8, KLHL11, KMT2C, KRT13, KRT222, KSR1, LAGE3, LAMA2, LAMC1, LARP1, LBR, LCNL1, LDAF1, LDB1, LDHA, LDHC, LDOC1, LGALS8, LGALS9, LIF, LINGO1, LINGO4, LMLN, LONRF2, LPAR1, LRATD1, LRP10, LRP8, LRRC38, LRRC4B, LSM4, LSS, LTC4S, MAGEA1, MAGEC2, MAML1, MANF, MAP1LC3A, MAP3K2, MAPK1, MAPK1IP1L, MARCKS, MARK1, MAST4, MAVS, MB21D2, MBNL1, MDFI, MDK, MDM4, ME3, MED13, MEFV, MEGF6, MEGF8, MEN1, MEX3C, MFAP3L, MFSD6, MGA, MGAT3, MGST1, MICB, MIER3, MINDY1, MITF, MMD, MMP1, MMP11, MMP16, MMP7, MN1, MNT, MOSPD1, MRPL15, MRTFB, MT-CYB, MTCL2, MTR, MXRA5, MYD88, MYH10, MYL12A, NAA35, NAALADL2, NAB1, NAPSA, NBPF1, NCOA2, NCOA7, NCR3LG1, NDRG1, NDRG2, NDST1, NDUFA1, NDUFB5, NEB, NEBL, NEDD9, NEO1, NES, NEURL1, NEURL3, NF1, NFE2L1, NFIX, NID1, NIN, NKAIN4, NKX2-8, NMB, NME8, NMNAT2, NMU, NOS1, NOTCH2, NOTCH3, NOVA2, NPAS3, NPIPA7, NPIPA8, NPIPB3, NPTX2, NR3C1, NRBF2, NREP, NRG2, NRIP3, NRN1, NRP2, NSD1, NUFIP2, NUP210, NUP37, OASL, OGDH, ONECUT2, OR10H1, OR51B2, OR51B4, OR51B5, OR51I1, OR52H1, OSTC, P2RX5, P2RY6, PANK3, PARP4, PBDC1, PCDH1, PCMTD2, PCNA, PDGFB, PDIA4, PDPN, PDPR, PDZK1, PEAK1, PEAR1, PELI2, PER1, PGF, PHC3, PHF11, PHF21B, PHF3, PHGDH, PHLDB2, PHOSPHO1, PHRF1, PHYH, PIANP, PIGN, PIK3AP1, PIK3CA, PIK3R1, PIKFYVE, PIP4K2B, PIP5KL1, PITPNM3, PKD2, PKDCC, PLA2G4C, PLAGL1, PLAU, PLAUR, PLBD2, PLCXD2, PLEKHA6, PLIN2, PLOD1, PLSCR4, PLXDC2, PNPLA4, POGZ, POLR1A, POM121C, POMK, POR, PPARGC1A, PPIP5K2, PPP1R10, PPP1R12B, PPP1R26, PRAG1, PRDM10, PRDM6, PRDM9, PRG2, PRKAA1, PRKACB, PRKAR1A, PRKCH, PROS1, PROSER2, PRR15, PRR5L, PRRG4, PRRX1, PRSS12, PRSS22, PRSS33, PTGDS, PTPN13, PTPN14, PTPRK, PVRIG, PXDN, QSER1, RAB27B, RAB31, RAB40B, RAET1L, RALGAPA2, RAMACL, RAPGEF2, RAPGEF5, RARG, RASD2, RASIP1, RBBP9, RBP7, RGP1, RGS2, RHBDD2, RNASE13, RNASET2, RNF144A, RNF150, RNF152, RNF182, RNF223, RNF44, ROBO1, RORA, RORC, RPL22L1, RPL39, RPP25, RPRD2, RPS6KA2, RPS6KA6, RPS6KL1, RRAD, RREB1, RTN4RL2, S100A10, S100A2, SALL1, SAMD5, SAMD9, SAT1, SATB1, SAXO5, SCAMP1, SCARA3, SCD, SCHIP1, SCNN1A, SCOC, SCPEP1, SCRN1, SDC1, SDF2L1, SEC23A, SECISBP2L, SECTM1, SELENOP, SELENOW, SEMA3A, SEMA3C, SEMA4B, SEMA7A, SERINC2, SERINC3, SERINC5, SERPINB5, SERPINE1, SERPINE2, SERTAD1, SESTD1, SETD1B, SETD2, SETD5, SF1, SF3A1, SFR1, SFRP1, SGK1, SGPP2, SH3BP2, SH3TC1, SKAP1, SKI, SKIC3, SLC16A7, SLC17A7, SLC23A2, SLC25A5, SLC34A2, SLC38A1, SLC38A2, SLC39A10, SLC43A1, SLC43A3, SLC46A1, SLC47A1, SLC47A2, SLC66A3, SLC6A6, SLC7A11, SLC7A2, SLC7A5, SLC7A8, SLFN11, SLITRK5, SLPI, SMAD1, SMAD4, SMARCAD1, SMARCE1, SMC1A, SMCR8, SMG1, SMG7, SNAI1, SNAI2, SNX13, SORBS2, SORCS2, SORL1, SOX12, SOX17, SOX2, SP1, SP6, SPAG9, SPANXB1, SPIN1, SPOCD1, SPP1, SPSB1, SPTSSB, SRD5A1, SREBF1, SREBF2, SRGN, SSH1, ST14, STAG3, STAT5A, STC1, STON2, STX17, SUPT6H, SUSD2, SYBU, SYCP2, SYNE2, SYNGAP1, SYNRG, SYT12, SZRD1, TAB3, TACSTD2, TAF1, TAF4, TAGLN, TAOK1, TAX1BP3, TBC1D16, TBC1D28, TBC1D5, TCEAL9, TCTN2, TEF, TENM3, TENT2, TENT5B, TERT, TET3, TEX30, TFAP2A, TFPI, TFRC, TGFBI, TGOLN2, THEM6, THRAP3, TIE1, TINAGL1, TLK1, TLX2, TMEM131, TMEM14C, TMEM47, TMEM94, TMSB4X, TMTC1, TNF, TNFRSF12A, TNFRSF14, TNFRSF1A, TNFRSF21, TNFSF10, TNIP1, TNKS, TNRC18, TNS1, TNS3, TNS4, TOR1AIP1, TP53I11, TPH2, TPM1, TRANK1, TRHDE, TRIM2, TRIM25, TRIM29, TRIM66, TRMT9B, TRO, TRPC6, TRPM2, TRRAP, TSKU, TSPAN18, TSPAN19, TTLL12, TTYH3, TUB, TUBB2A, TUFT1, TUG1, TXNIP, UBE2D1, UBL5, UBQLN3, UBQLNL, UGT1A1, UGT1A10, UGT1A3, UGT1A4, UGT1A5, UGT1A6, UGT1A7, UGT1A8, UGT1A9, ULBP3, ULK1, ULK2, UNC5A, UPP1, USP13, USP22, USP30, UTRN, UVSSA, VAMP2, VAV3, VEZF1, VN1R1, VWDE, WDFY3, WDR36, WNK1, WNT3A, WNT5A, XAF1, XPO7, XXYLT1, ZBED3, ZBED6, ZBTB14, ZBTB38, ZBTB4, ZBTB7C, ZC3H11A, ZC3HAV1L, ZCCHC14, ZDBF2, ZFHX4, ZFX, ZFYVE26, ZKSCAN8, ZMYM3, ZMYM4, ZNF165, ZNF22, ZNF221, ZNF234, ZNF280A, ZNF322, ZNF350, ZNF358, ZNF362, ZNF395, ZNF445, ZNF592, ZNF594, ZNF615, ZNF618, ZNF629, ZNF703, ZNF704, ZNF724, ZNF730, ZNF740, ZNF772, ZSCAN23, ZSWIM5

Column: oncotarget-07-11397-s002.xlsx-CtBP1_KD-Unnamed_1
Caption: expressed genes between control cells and the three knockdown groups, which are presented in **Supplementary Table S1**
Genes (94): ABCG1, ACSL5, ADA2, ADD2, ADGRE1, AFAP1L2, ALDH3A1, ANKRD33, ANO9, ANXA8L1, AREG, ASB2, BAG3, BLNK, BMPR1B, CACNA1G, CD180, CD200, CFAP91, CHGA, CNTNAP3, COL5A1, COPZ2, CORO1A, CTBP1, DPYSL3, EFEMP1, EPHX2, ESRP1, F2R, FCGR2A, FCGR2B, FCGR2C, GABRP, GLMP, GNG2, H1-0, HBE1, HBG1, HBG2, HSPA1A, HSPA1B, HSPA6, IL33, INHBA, KIF21A, KLF8, KRT23, KRT5, LDHC, LDOC1, LMNTD1, LRATD1, LRRC41, MAGEA6, MAP1LC3A, MARK1, MMP7, MXRA5, MYD88, NCALD, NEDD9, NREP, OR51B2, OR51B4, OR51B5, OR51I1, OR52H1, PBX1, PDPN, PGF, PLIN2, PPP1R1C, RRAD, RXFP1, SELENBP1, SFRP1, SH3TC1, SLC47A2, SORCS1, ST14, STAT5A, STON2, STRA6, SUSD2, SYT12, TACSTD2, TCF4, TINAGL1, TNS1, TRO, UBQLN3, UBQLNL, XAF1

Column: oncotarget-07-11397-s002.xlsx-CtBP2_KD-Unnamed_1
Caption: expressed genes between control cells and the three knockdown groups, which are presented in **Supplementary Table S1**
Genes (57): ABCC8, ABCG1, ADAMTS5, AFAP1L2, AK5, ALDH3A1, ANK3, ANXA8L1, BCAT1, CALHM3, CDH1, COPZ2, CXCL2, DGKI, DHRS3, DMC1, EGF, EPHX2, FGFRL1, GDF15, GLMP, HDX, KIF21A, KITLG, KRT5, LDOC1, LMNTD1, LRRC41, MMP1, MMP7, NAALADL2, NEDD9, NID1, NPAS3, NUPR1, PACRG, PDPN, PHGDH, PLIN2, PPARGC1A, PPM1H, PVRIG, RTN4RL2, SELENOP, SGK1, SPARC, SSTR1, STAG3, STAT5A, SYT12, TACSTD2, TFPI, TIE1, TLL1, TNF, TRIB3, XAF1

Column: oncotarget-07-11397.nxml--Gene_Identifier
Caption: genes that are shared by all three knockdown groups for differentially expressed transcripts (Table **3**)  Significant transcript isoforms that are differentially expressed between control and the Pinin_KD and CtBP_KD groupsCtBP2_KDTUT1*INHBAST14MMP7HSPA1ALDOC1TACSTD2HSPA1BB3GNT7AREGMB21D2LINC01411RBP7AFAP1L2KLF6PRRG4NRIP3OXCT1BIRC3HMOX1NESTMSB4X*GPAMSFNSPANXB2CALHM3PHGDHNKX2-8SLPIFGFRL1SUSD2RP4-704D23.1ELOVL2F2RC14orf132MXRA5RP1-149A16.12AP2M1*GNB2L1*MGAT4B*
Genes (19): ABCG1, AFAP1L2, ALDH3A1, ANXA8L1, COPZ2, CTBP1, EPHX2, ESRP1, GLMP, KIF21A, LDOC1, MMP7, NEDD9, PDPN, PLIN2, STAT5A, SYT12, TACSTD2, XAF1

Column: oncotarget-07-11397.nxml--Gene
Genes (37): AFAP1L2, AP2M1, AREG, B3GNT7, BIRC3, C14orf132, CALHM3, ELOVL2, F2R, FGFRL1, GPAM, HMOX1, HSPA1A, HSPA1B, INHBA, KLF6, LDOC1, MB21D2, MGAT4B, MMP7, MXRA5, NES, NKX2-8, NRIP3, OXCT1, PHGDH, PRRG4, RACK1, RBP7, SFN, SLPI, SPANXB1, ST14, SUSD2, TACSTD2, TMSB4X, TUT1
